Paper: PMC5620248
Source: Rummagene, which extracts columns of genes from supplementary tables. Genes are given as human symbols even where the study used another organism, and not in the table's order.

Column: oncotarget-08-68191.nxml--Gene_name
Caption: sustained ER stress, we chose two time points (24h and 72h) of Tun treatment (**1**)  Primer sequences used in quantitative RT-PCRNOS3ATF3CHOPFOXO4HRKBcl-ramboBcl-xlPUMA
Genes (6): BBC3, NOS3, ATF3, HRK, DDIT3, FOXO4
